Paper: PMC10088534
Source: Rummagene, which extracts columns of genes from supplementary tables. Genes are given as human symbols even where the study used another organism, and not in the table's order.

Column: jcav14p0532.nxml--Name
Caption: After the analysis of the protein expression profiles of irradiation induce, 52**1**  Differential protein factor after exposure to 2 Gy carbon-ion beam radiationNUSAP1A2MDEGS1AHRLPCAT2INCENPKIF20ASLC29A1JAGN1EXTL2HMGCS1HMGN3LSM3TKTLIFH3-3AJPT1NIBAN2SLC9A3R1KHSRP
Genes (20): KIF20A, INCENP, KHSRP, NHERF1, LSM3, HMGCS1, HMGN3, NUSAP1, LPCAT2, EXTL2, H3-3A, TKT, JAGN1, A2M, DEGS1, JPT1, AHR, LIF, SLC29A1, NIBAN2
